Paper: PMC10925626
Source: Rummagene, which extracts columns of genes from supplementary tables. Genes are given as human symbols even where the study used another organism, and not in the table's order.

Column: Table2.XLSX-Arkusz1-Unnamed_2
Genes (1399): UNC80, CSRP2, SRGAP2, MAP3K20, NUFIP2, TMPO, PLXND1, IGSF10, ZSCAN2, JAKMIP2, SLC6A11, ALDH1A2, FOXC1, ANKRD40, FYCO1, ARL5A, DNAJC16, TMEM39A, KIAA1217, LOXL3, LAMP1, TMEM65, SETD5, PEG10, KCTD8, RNF141, MBIP, CHUK, ADCY1, ZNF655, SESN1, FXYD3, SFXN3, TMEM135, GIPC3, NOL4, UNC5C, FBXO33, TXNRD3, QSER1, CIPC, MBTD1, SFXN1, RANBP9, EXOC5, LPAR3, ETS1, PSPC1, REPS1, TOB1, ARHGEF26, AFF3, ELFN2, MKLN1, TOMM7, OTULIN, HMG20A, CASP7, SKIDA1, ACTN4, RUNX1, PLCH1, WASF3, SSH2, HOXA5, TMEM127, TAB3, RASSF8, RGPD4, CDH4, CA10, MIMS1, IGSF8, H2AZ1, TEAD1, GPR3, ANKRD22, WWTR1, FSCN1, S1PR1, SLC30A4, PKD1, KDM4D, ZC3H12C, TCF12, LHFPL6, PNKD, HOGA1, GPR6, BRINP2, BICC1, ZBTB44, EVC, RND3, SCD5, MINDY3, ZDHHC16, PRKG1, TUSC2, FHIP2A, CRLF3, NAP1L5, MAST3, ADAMTS3, MAP4K4, LATS1, CNN2, HOOK1, DLC1, SEC23IP, CLDN12, ELMOD2, CLCN4, MED13, SLC12A2, CNTN1, SLC16A6, NGFR, NIPAL4, EPSTI1, ANKRD26, SIPA1L1, WDFY3, MRPL32, ZNF536, DEK, VASH1, PLK2, UBE2D1, LPIN1, ZFX, TCERG1, UBE2A, ELAVL2, ERCC2, SESN3, MAP3K1, AKAP11, TNFAIP3, SCUBE2, FLRT3, PLPPR1, MARCHF6, TMEM131L, TRIM33, CHST11, TSHZ3, CKAP4, MGARP, OSTM1, TMED7, SPAG9, RPS6KB1, KLHL12, SLC24A3, PFKM, NRK, NCALD, SLU7, PGR, RBM47, MFHAS1, HS6ST2, PSAT1, NLGN4Y, RANBP3, OCLN, HOXD10, PPARG, PHTF2, ZNF626, USP53, SMS, MYH2, DOCK4, RAB21, GATA4, CEP170, TGFBR2, ARHGAP45, CAMTA1, WBP4, CEP120, LITAF, LPCAT1, PPTC7, ZRANB2, ELAVL4, SLC1A2, SLC4A7, PPIF, CDC25B, EBF3, NCKAP1, EEA1, LIN54, CELF2, HIPK2, CLVS2, QKI, ZSCAN26, KITLG, PUM2, STXBP5, KDM7A, RPL28, SCN3A, STARD3NL, TET3, SBF2, SCAI, WIPF1, TIAM2, SETD2, ACVR1C, FSD1L, TRIM14, ATXN7, USP8, FAM199X, C3orf38, TIGAR, DTX1, TNS1, CDC40, EPHA7, NEGR1, NECAP1, MPRIP, FNBP1, RUFY2, CBLB, ERBIN, SLITRK1, SEM1, NEK6, CDH11, ARIH1, MIS18A, SEC14L1, CAB39, MCFD2, CTH, RSPO3, ZEB1, EYA4, SNX16, CRYZ, CNOT6, C6orf120, WNK1, ARHGAP6, IFNGR2, USPL1, NFAT5, PAFAH1B2, SH3D19, PTPRG, IL6R, PPP4R4, GJC1, MMP16, SPSB4, ZNF546, SIX1, TNRC6C, PPARGC1A, ZNF347, STAT3, SOX11, UNKL, BLTP1, TCIM, RAP2A, BLCAP, RGPD8, PTPRR, OTUD4, RANBP6, CEP135, CCDC186, ST6GALNAC3, HBEGF, PEDS1-UBE2V1, MCF2L2, GIT2, ACAT2, NPEPPS, SOS1, PPHLN1, MAP4K5, SLC35F1, SOX5, TJP1, ZHX1, TRPV3, STX12, ATP8A2, SLC35B4, TRIM2, RAB8B, DUSP3, LRRTM3, SOCS6, DGKH, KCTD4, ADAMTSL3, TMTC3, SMAD5, DERL2, AUTS2, KMT5A, ELK3, HDAC9, PPM1E, INSIG2, PPFIA1, ARL4C, TASP1, KDM2A, DYNC2LI1, GBX2, NLGN4X, PDIA6, RNF138, AGAP1, CNOT2, PRKCE, FIGN, GOPC, NR5A2, MYT1L, PRDM16, VLDLR, SUSD5, UBTD2, C2orf76, DCUN1D1, AFF4, POM121, FBXO10, PRCP, INSM2, GABBR2, ZBTB18, ERG, MYCN, ABHD17C, DNAJB14, C5orf24, TWSG1, TBK1, ZNF213, INTU, GATA6, HMGB2, KPNB1, ATP6V0A2, FAM184A, MYCL, THSD7A, JAG1, GPRASP2, CHD2, SLC22A23, CXCL12, UBE2V1, RGPD5, IPO5, VAV2, USP49, TENT4B, BOD1L1, ATG10, MYRIP, ARMCX5-GPRASP2, RPL31, BTBD1, PDE7A, NUAK2, PNRC1, IL1RAP, SUMO2, E2F3, RASA2, PAX9, TMEM17, MEIS2, KDM6A, SLC4A4, ZNF792, RARB, ATAD2B, MKNK2, SSBP2, PLXNC1, PCDH7, TENM1, EDIL3, EPHB2, EGR3, BRWD1, POM121C, NRBF2, CBL, MTA1, STX2, PITX2, CCDC177, RBM39, MECP2, TRIL, PKIA, ZMYND19, SORL1, KCNK5, MSRB3, LCOR, STYK1, METTL6, RAB1A, LRP3, GMCL1, IFNAR1, ELF4, C6orf62, USH2A, IBA57, ZNF652, KIAA0408, ZBTB10, ZNF680, TRIM50, TMEM170B, ELMOD1, NKX2-1, ZNF395, MAP7, WNT16, PRRC1, TM9SF3, PLPP3, CDK8, GPATCH11, PMAIP1, SLCO5A1, USF3, NUMBL, PALM2AKAP2, FLT3LG, TMTC1, SPATA6L, SPOPL, LHFPL2, COPS8, CCNT2, MAGT1, TNRC6A, GULP1, SMIM9, G3BP2, ZNF606, ATP11C, ELK4, ZNF839, EPHA3, VSIG10, YWHAQ, PLXNA2, DCUN1D3, TXLNG, ASPH, MSANTD4, CSTA, ZNF468, ARHGAP20, GRIA4, GRAP2, NUS1, ADAMTS5, HABP2, FBXW7, EPS8, ITSN2, PDIA5, TRUB1, ATP2B1, RTF1, C11orf87, MLIP, FOXF1, PIGA, ADAMTS10, CCSAP, RPS6KA5, RBSN, PARD6B, NRBP1, FAM234B, SMAD9, ZNF532, WDR47, MOSMO, PTGDR, BTF3L4, RGS8, ADORA2B, TOX, SGK1, CTBS, RAD21, ADIPOR2, SLC25A25, FUT4, IKZF2, SERTAD3, MARCKSL1, CEP162, PGM2L1, MED14, SERINC5, RRAS2, OSBPL8, MIEF1, AP1S2, SH3TC2, TLK1, FGF2, USP46, CAMSAP2, SLC7A11, PAPPA, CAMK2G, DDAH1, NPAS3, PTGES3L, PSMC2, APBB2, REPS2, S100PBP, SLK, EIF5A2, NR6A1, BORA, SUCO, ZFTA, NRIP3, CCDC6, MARCO, E2F7, AMFR, B3GALT5, COL9A3, ADAM22, BEX3, CDR2, CDK6, ZNF329, GEN1, RYK, TMOD2, PF4V1, RORA, FAM133B, MYH10, RALYL, TMED5, WDR33, HAPSTR1, PIAS2, PPM1F, RBBP6, EDNRB, HOXA10, CRKL, SEC23A, FBXO30, NIPSNAP2, NIPA1, TESPA1, ZNG1F, SNX4, AMACR, POLK, SYNJ1, STON2, WHAMM, SRPK1, SSH1, SFRP1, P2RY1, MAGI3, PTGER3, XKR8, ZNF268, PSMB5, CUL3, IFT52, NSG2, TPR, PTBP3, ZNF99, IGDCC4, APPBP2, ITCH, CSMD3, GALNT7, GPR161, FN1, NUP50, GLCE, SNAP25, DNMT3B, EYA1, SLC1A1, ZCCHC24, CREB1, MAB21L2, CSRNP2, BCL9, TMX4, ARID2, KHDRBS3, SEMA6D, CCDC117, STAB2, WNT10B, HOXC6, CCDC85C, MYT1, TCF24, ATP8A1, DNAJC6, GPALPP1, RHOQ, SERPINI1, NACC2, POU4F2, PCDH9, FBXO34, FBXO32, RETREG3, SLC27A2, PRRG1, PDE4B, HYCC2, PI4K2B, COL11A2, TMCC1, RASEF, SGIP1, CHN2, TOX3, MBNL2, MPDZ, MAP1B, CEP44, TMEM170A, TMEM263, NRG4, CERT1, GPR85, TTC13, PATZ1, WDR82, DIPK1A, MED12L, AOPEP, ARL2BP, GOLGA6L1, MATN3, BRPF3, JAZF1, RAP2C, DHRS1, CAPN2, TIGD6, CHRDL1, GTF3C3, NEK7, RSBN1L, DESI1, IL1RAPL2, LONRF1, DMWD, RHEB, ZBTB35, B3GNT7, BTG2, MMUT, ZNF800, AKIRIN1, CLK2, SCHIP1, GOLGA7B, MTARC1, UBE2O, FAT3, GPR158, ZNF284, ASXL3, GLCCI1, NEDD1, C2CD2, AGFG1, PCYOX1, TMEM245, HMGCR, EPB41L5, PKP4, JAGN1, RPE65, ZNF396, USP25, GRIA3, DCUN1D4, FEZF2, ZCCHC3, ARHGAP32, EDEM3, ZNF716, FAM135A, CD24, MBNL3, ABCA1, ZNF257, CCL7, PRKACB, TMBIM6, FREM1, TRAM1, CLASP1, NEURL4, PREX2, SCAF11, NBR1, RSF1, HHIP, SCOC, PDPK1, ZNF208, ST3GAL6, CBLL1, BRWD3, JUN, SNX10, PPP1R12A, GXYLT1, CLCN3, SLC30A5, PPM1K, ME1, EIF4ENIF1, ING5, SDK2, HMBOX1, GPR139, HSD17B12, RCOR3, RAB39B, ARL6IP6, MAML1, GPC2, ELF2, EPB41, PPP2R5E, USP42, MTX3, SHE, CLIC4, VEGFA, SPOCK2, MTURN, LPAR1, NUP54, DPPA5, SLC9B1, IL31RA, MIDEAS, SEC24A, CRACDL, PANK1, ITGAV, HEXIM1, ZIC1, FZD4, MAK16, ZNF608, FOXP2, VSIG1, KDM3A, BEND7, MIER3, ZNF440, LRRC7, LOX, RNF149, MAP7D1, THAP1, BBS10, RECK, ZNF326, PHLPP2, NOTCH2, B3GLCT, RNF114, TCF20, CLPTM1L, FOXG1, MET, ZYG11B, WDR26, ATAD2, ZNF711, SULF1, PPT2, TOP1, ALOXE3, TRIM23, CDYL, RGPD6, SNX5, AQP11, SLC35D1, TRPM7, UGCG, ARFGEF3, CCNK, MYEOV, ANKRD44, FZD7, MRC1, ZC3H6, UBTD1, COMMD3-BMI1, NDFIP2, ZDHHC17, INO80D, RELN, ERC2, ACOT7, NR2F6, LPIN2, PLCL1, ZNF721, WDR37, EDRF1, IPO7, ZEB2, LYSMD3, ELOVL3, CREBZF, HOXC10, PLEKHG1, CGGBP1, ZNF493, SCAMP1, CACUL1, HTR2A, LRRN3, NFASC, ALX4, DENND1B, PLCL2, ZNF676, SSMEM1, ZFHX3, ZBTB20, EPHA2, B4GAT1, NXT2, GABPA, TVP23C, STT3B, ADGRG2, KLF10, MTMR4, BKGD, ZNF559, MGAT2, SOBP, ABCA12, EXOC3L4, ZMYM2, RIC1, ANKRD10, ZFR, HS2ST1, MAPRE2, ETNK1, CSGALNACT2, CFAP20DC, PGRMC2, PLEKHH1, CEP85L, CTDSPL, GNPDA2, KCNIP4, PIP4K2B, CDK17, NBPF8, GPR107, RARA, ZNG1B, PAX3, RNF2, LIFR, PTPRZ1, NKAIN2, C21orf91, SECISBP2L, MAP2, ANKHD1, DUSP1, EYA3, MOCS3, SRP9, ETF1, BACH2, WNK3, HAS2, NCOA2, POLE4, GLS, DNAJC3, CBX3, LHX9, NCKAP5, DNAJB9, PRR3, WBP2, NANOS1, ACO1, CECR2, MANSC1, SLC39A11, ABHD6, NR3C1, SUPT6H, GOLGA7, RPRD2, SPTSSA, SLC6A1, HIPK3, NEMP2, FEZ2, GATC, IQCJ-SCHIP1, PPP1R9A, KLF7, PDE7B, MAPK7, SCN5A, AIDA, DHRS9, TTBK2, TLK2, CRISPLD1, AK4, PLCXD1, XPR1, YY1, PRDM1, CPEB2, ATL1, ELOC, UBE2R2, DERL3, ZNF492, FRMD6, PTPN14, TMEM178B, C2orf69, TMOD1, ZMYM4, MICU3, HIVEP3, MYBL1, ARF3, KHDRBS1, ANK1, PRLR, HNF4G, MAPRE1, TOP2B, ARFGEF1, MAPK1, ZFAND6, B3GNT2, RB1CC1, FAM168B, NFKB1, SETDB2, PPM1L, HAPLN1, ID4, CCNB1, EDEM1, MFSD8, GAREM1, CSNK1G3, KPNA4, TMEM196, PHF21B, ENTPD5, TAF12, DCP2, CCM2, NTF3, CCNY, TASOR2, ZNF267, STEAP3, PPP4R2, APLP1, ASAH2B, VKORC1L1, SZRD1, TIAM1, FRS3, MBOAT7, THAP12, TNRC6B, WAPL, PCMTD1, ERC1, CTNNA3, RAP1A, MARK1, SETD9, RO60, SHPRH, NDC1, LSAMP, PTCH1, ZBTB34, HNRNPF, MXD1, GPAM, NUTM1, ZDHHC21, ZNF148, KCNQ3, TFAP2A, RNF19A, EGLN3, ZNF420, POGLUT2, ZCRB1, REEP1, FTO, GTF3C4, ZNF30, PTGER4, TNS2, PIK3R3, PAQR9, PRDM10, XIAP, GRM5, DNAJC13, ELL2, ASTN1, JARID2, C12orf76, UEVLD, FAM91A1, RIMS1, VEPH1, DOT1L, COL4A1, MMD, CCNJ, RAB38, EHF, STAG1, CTCF, NFIA, SPAG8, PDS5B, KCNK2, ZNG1A, CCDC47, FAM227B, ZBTB11, TSC22D2, SAMD8, GPD2, GRB2, EVI5, B4GALT3, CNR1, NUMB, NGLY1, ZCCHC2, TMEM9B, EGFR, UGT8, ZNF367, RAPH1, NPTN, MBNL1, ERRFI1, MINDY2, RUSC2, URGCP, EVI2A, BEST3, CAST, COG7, KCNIP1, BAP1, PIK3CA, KLF13, CA2, C3orf52, SLC2A5, ZNF737, VGLL3, MAP2K4, SH3BGRL2, LPP, MBOAT2, ATXN1, TNPO1, EPN1, STYX, ROBO2, SAFB, PRTG, METTL8, RALGAPA2, ARL13B, PTGS1, DDX51, PRELID2, TRIB1, ESRP1, EPHX2, HECA, ERBB4, DNAJB4, NABP1, CES2, MSN, SCML2, GOLM1, TRHDE, ATF7IP, PHC3, SATB2, GCC2, PYROXD1, RNF150, GOLGA6L6, GAB1, ZNF117, CSRNP3, KCTD20, GNRHR, TGFB2, KLF3, TFAP2B, SRSF3, TCAIM, MACC1, SMC5, TRAPPC8, DSTYK, CCDC80, RALA, KLHL29, DNAAF9, COLEC10, FBXL2, GCOM1, SAMTOR, PPP1R18, BEX5, CFLAR, CDH20, FOXJ3, BRD3, ZNF138, ADGRB3, PHACTR3, BICD2, VCAN, PTPN4, VASH2, FHL1, GRK3, CDS1, CRIPTO, PNRC2, SCG5, IPMK, SOCS5, IL6ST, TCP11L1, GSPT1, CASP10, PPRC1, FUT9, CEP63, EPB41L4A, ASNSD1, FBXL3, HCN4, SYDE1, ITGA6, NOVA2, PABIR3, CFL2, TMEM231, LRATD1, NSD2, KMT2C, RCAN2, MIGA1, ZNF506, SANBR, FOXA3, RFX3, LRP1B, RAB10, ATP6V1E1, LACTB, TMOD3, ROR1, TNFAIP6, ACTA2, UBR3, RGS7BP, SFT2D1, DPY19L1, DCAF8, PSEN1, RREB1, SEMA7A, SIX4, PRKAA2, RSAD2, ABHD18, MDFIC, STAC, HAUS6, ZNRF2, SOX6, FAM8A1, BCL6, PCDH11X, DR1, ITGA1, CHRM2, SMOC2, SLIT2, EGLN1, CLIP4, PTEN, ZNF763, STK4, PRKAA1, LENG8, ONECUT2, RFC3, NDUFS4, NTNG1, FNIP2, SLC16A7, NAP1L2, SEMA6A, RTL5, SACS, TBCA, DSC1, PPIP5K2, MEX3D, KDR, STAT5B, HIC1, DTNA, TNFRSF19, C1orf21, ENDOU, PRKCB, DEFA6, MYH1, EVI5L, PPP1R9B, GPC6, TBC1D12, MTF1, CACNG2, SLC6A14, ARPC5, ARK2N, GNS, KCNA4, UGDH, AFG2A, ODAPH, KMT2A, CCNG1, RBCK1, GFPT2, ZNF765, LPAR6, AUH, TNRC18, TBX18, SWT1, CCER1, GOLGA1, ADAMTS1, GSE1, SATB1, GRIN2D, ST3GAL3, RAB11FIP2, ZNF850, CNOT6L, ARL8B, COLGALT2, UQCRFS1, CDK13, RIMBP2, TTC7B, PTPN21, FANCF, ARFGEF2, KLF12, PAK2, ADAM23, WDR48, RC3H1, SNRNP27, RNF145, ATP6V0C, REV3L, CLIP1, RPS6KA4, RMND5A, NOTUM, PCNX1, CAPN15, OAF, FEM1C, SP3, AFDN, IMMP2L, PXDN, GALNT3, RALGAPB, SCN8A, ITGB6, GPM6A, FMNL2, LBR, ARHGEF18, MT2A, C1orf52, CREBRF, ABL2, RPGRIP1L, TSC1, ZIC4, FGD4, RBM33, VAT1L, ZFHX4, CAMLG, URI1, LMX1A, PRR11, AGTR1, TFAP2C, YWHAG, GNA13, IGF2BP3, CCSER1, DISC1, CERS6, SH3PXD2A, DNAJC27, RNF139, PLEKHJ1, ZNG1E, OSBPL11, VRK2, LRRC8A, MTCL2, TNKS2, CACNA2D3, PDE10A, NRXN1, FKBP1A, MYCT1, CNTNAP2

Column: Table4.XLSX-Arkusz1-Unnamed_2
Genes (33): LOX, FLT3LG, DOCK4, IL1RAP, TGFBR2, RPS6KA5, JUN, P2RY1, LOXL3, PRKACB, ITGA1, SCN3A, WIPF1, TNFAIP3, EDNRB, ADAMTS1, DLC1, LIFR, E2F3, GPR161, PTGER4, FMNL2, SYDE1, ARHGAP20, MSN, FZD7, HDAC9, CLIP1, STAT3, PDE4B, IFNGR2, PIK3R3, HHIP
